Paper: PMC11967274
Source: Rummagene, which extracts columns of genes from supplementary tables. Genes are given as human symbols even where the study used another organism, and not in the table's order.

Column: CAS-116-910-s001.docx-3-Proteins
Genes (80): ACTG1, ACTR3, ADH5, ALB, ALYREF, ANKHD1, ANXA2, API5, ASB6, ATP5F1A, BCLAF1, CAPRIN1, CAPZB, CCN1, CSRP1, DCD, DDX17, DHX9, DLST, DNHD1, EEF1A1, ELAVL1, EWSR1, FMR1, FUS, FXR1, G3BP1, G3BP2, H3-5, HNRNPA0, HNRNPAB, HNRNPCL2, HNRNPH3, HNRNPL, HNRNPM, HNRNPR, HNRNPUL1, HNRNPUL2, HRNR, HSPA1B, HSPA9, HSPD1, IGLL5, IMPDH2, KHDRBS1, LIMA1, LSM14A, LSM4, LYZ, MVP, MYH9, MYL12A, NUFIP2, PABPN1, PRDX1, RNMT, RPL10, RPL18, RPL18A, RPL3, RPL31, RPS11, RPS14, RPS16, RPS2, RPS20, RPS25, RPS3A, RPS5, RPS6, RPS9, SAFB, SLC25A5, SLC39A7, SNTG2, THRAP3, TSLIG3A, TUBA1C, UBAP2L, ZNF229
